Paper: PMC11410233
Source: Rummagene, which extracts columns of genes from supplementary tables. Genes are given as human symbols even where the study used another organism, and not in the table's order.

Column: ppat.1012525.s010.xlsx-HiChIP_human-gene_1
Genes (85): ABCA7, ALG6, AMPD3, ANP32B, AP1G1, APOL6, ARFGEF2, ATXN2L, B3GAT3, BBC3, BCL6, BMP7, CARNS1, CD74, CLCF1, COASY, CTXN1, DAND5, DDX39B, DSCC1, DTX1, E4F1, ELL, FZR1, GAL3ST1, GNL3L, H2AZ2, HERPUD1, IGLL5, KDM6B, KEAP1, KHDRBS1, KLHL6, LAPTM5, LONRF1, LSM7, MAG, MAML3, MEI1, MFSD2A, MIDN, MKNK2, MLLT6, MSRB1, MTCH2, NELFCD, NME6, NSMAF, NUGGC, PALS1, PCDHGA12, PIM2, PLA2G15, PMPCB, POLR1E, PPP1R1B, PRR7, RAPGEF6, RFTN1, ROR1, RRP12, SEL1L3, SKP1, SLC6A9, SPAG4, STK4, TAF12, TAGAP, TEP1, TFIP11, TIMM13, TIMM44, TOB1, TOP1, TP53I3, TPP2, TPX2, TRAPPC6B, TRIM52, UCP2, VEGFB, XBP1, ZHX2, ZNF136, ZNF691

Column: ppat.1012525.s010.xlsx-HiChIP_human-gene_2
Genes (86): ACP5, ACY3, AHCTF1, APC2, ARFGEF2, ARHGDIB, ASF1B, ATP5F1E, BCLAF1, BMP3, CAPNS1, CCDC171, CCDC9, CENPM, CHD1, CHMP2A, CLPTM1L, CNGB3, CUX1, DNM2, DUSP10, EEF2K, ENHO, EZH1, EZR, FAM174B, FAM174C, FKBP2, FNBP4, FUS, GADD45B, GATAD2A, GRHPR, GSS, HDAC7, HRH3, IFRD2, IGLL5, KANK2, KDM6B, LZTS1, MAP2K3, MCCC1, MIA2, NARS1, NFX1, NFYC, OTUD5, PER1, PHB2, PIEZO1, PLTP, POLR2E, PRCC, PRP4K, PRRC2A, QTMAN, RAB11B, RAB11FIP1, RABEP2, RAD9A, RANBP3, RBL1, RBM26, RELB, RNPS1, SBNO2, SERINC3, SMG1, STARD3, SUV39H2, SYPL1, TAPBPL, TAPT1, TCOF1, TIMM13, TIMM44, TM9SF4, TSPOAP1, UBE2J1, UBE2V1, UPF1, USP42, VCF2, ZNF44, ZNRF2
